Paper: PMC9154760
Source: Rummagene, which extracts columns of genes from supplementary tables. Genes are given as human symbols even where the study used another organism, and not in the table's order.

Column: IRNF_44_2079524.nxml--Primary_antibodies
Caption: membranes and incubated with antibodies. The antibodies used in this study are summarized in **Table 2**  Primary antibodies used in this studyDGKEKIM-1CD68Ly6BKlothoKLF15AQP-1Calbindin D28KAQP3GAPDH
Genes (7): AQP3, CD68, DGKE, GAPDH, HAVCR1, KLF15, MINDY4
